Paper: PMC10101375
Source: Rummagene, which extracts columns of genes from supplementary tables. Genes are given as human symbols even where the study used another organism, and not in the table's order.

Column: pone.0284296.s005.docx-0-Gene_symbol
Caption: Catalog number:4444963 and TaqMan Gene Expression Assays (Applied Biosystems, Carlsbad, California, USA, Catalog number:4331182) (**S2 Table**)  TaqMan gene expression assays identification.(DOCX)  Click here for additional data file
Genes (6): CXCL8, GZMB, IFNG, IL12B, IL7, NFATC4

Column: pone.0284296.s008.docx-0-Gene
Caption: Array analysis of 92 immune-related genes (**S5 Table**)  92 immune-related genes differentially expressed in condyloma acuminata biopsies compared to controls.Relative mRNA expression level (Log2). GAPDH, 18S, GUSB and HPRT1 are reference genes.(DOCX)  Click here for additional data file
Genes (92): ACE, AGTR1, AGTR2, BAX, BCL2, BCL2L1, C3, CCL19, CCL2, CCL3, CCL5, CCR2, CCR4, CCR5, CCR7, CD19, CD28, CD34, CD38, CD3E, CD4, CD40, CD40LG, CD68, CD80, CD86, CD8A, CSF1, CSF2, CSF3, CTLA4, CXCL10, CXCL11, CXCL8, CXCR3, CYP1A2, CYP7A1, EDN1, FAS, FASLG, FN1, GAPDH, GNLY, GUSB, GZMB, HMOX1, HPRT1, ICAM1, ICOS, IFNG, IKBKB, IL10, IL12A, IL12B, IL13, IL15, IL17A, IL18, IL1A, IL1B, IL2, IL2RA, IL3, IL4, IL5, IL6, IL7, IL9, LIF, LRP2, LTA, LY96, MIF, NFATC3, NFATC4, NFKB2, NOS2, PF4, PRF1, PTGS2, PTPRC, SELE, SELP, SKI, SMAD3, SMAD7, STAT3, SYK, TBX21, TGFB1, TNFRSF18, VEGFA

Column: pone.0284296.s004.docx-0-Gene_Symbol
Caption: Biosystems, Carlsbad, California, USA, Catalog number:4418718, representing 92 immune-related genes and four reference genes (**S1 Table**)  Immune genes contained in the TaqMan array human immune, fast 96-well plate.(DOCX)  Click here for additional data file
Genes (91): ACE, AGTR1, AGTR2, BAX, BCL2, BCL2L1, C3, CCL19, CCL2, CCL3, CCL5, CCR2, CCR4, CCR5, CCR7, CD19, CD28, CD34, CD38, CD3E, CD4, CD40, CD40LG, CD68, CD80, CD86, CD8A, CSF1, CSF2, CSF3, CTLA4, CXCL10, CXCL11, CXCL8, CXCR3, CYP1A2, CYP7A1, EDN1, FAS, FASLG, FN1, GAPDH, GNLY, GUSB, GZMB, HMOX1, HPRT1, ICAM1, ICOS, IFNG, IKBKB, IL10, IL12A, IL12B, IL13, IL15, IL17A, IL18, IL1A, IL1B, IL2, IL2RA, IL3, IL4, IL5, IL6, IL7, IL9, LIF, LRP2, LTA, LY96, MIF, NFATC3, NFATC4, NFKB2, PF4, PRF1, PTPRC, SELE, SELP, SKI, SMAD3, SMAD7, STAT3, SYK, TBX21, TGFB1, TNF, TNFRSF18, VEGFA

Column: pone.0284296.s009.docx-0-Gene
Caption: tissues, considering a significance threshold of 2-fold or -2-fold expression (Log2) (Fig 1 and **S6 Table**)  Immune-related genes differentially expressed in condyloma acuminata biopsies compared to controls.Relative mRNA expression level (Log2).(DOCX)  Click here for additional data file
Genes (29): AGTR1, BCL2, C3, CCL3, CD19, CD38, CD80, CSF3, CXCL10, CXCL11, CXCL8, CYP1A2, FN1, GZMB, ICAM1, ICOS, IFNG, IL12A, IL12B, IL17A, IL1A, IL1B, IL7, IL9, LTA, NFATC4, PF4, SELE, SKI
